Paper: PMC9284853
Source: Rummagene, which extracts columns of genes from supplementary tables. Genes are given as human symbols even where the study used another organism, and not in the table's order.

Column: 12876_2022_2423_MOESM2_ESM.xlsx-Sheet1-NRGs_AND_DEGs
Caption: We acquired 6000 differentially expressed genes (DEGs) between 16**2**  Additional file 2: Table S2. 52 NRGs among the DEGs between EC and normal samples
Genes (52): IL33 CYBB JAK3 TICAM2 STAT1 TNFSF10 SLC25A4 PLA2G4F BIRC2 CHMP4C CHMP4A PLA2G4E GLUD2 ALOX15 TNF TNFRSF10B TRPM7 EIF2AK2 IFNAR1 VDAC1 HSP90AA1 FADD TNFRSF10A XIAP JAK1 IFNGR2 PLA2G4B CASP8 TICAM1 PARP1 IRF9 IL1B CHMP1B PYGM SLC25A5 PGAM5 AIFM1 IFNGR1 HSP90AB1 CASP1 FTL PPIA ZBP1 SPATA2L TNFAIP3 IL1A PLA2G4A BIRC3 SPATA2 BID PYCARD TRAF2

Column: 12876_2022_2423_MOESM1_ESM.xlsx-Sheet1-gene
Caption: We acquired 6000 differentially expressed genes (DEGs) between **1**  Additional file 1: Table S1. 159 NRGs from KEGG in EC
Genes (159): H2AC14 RIPK3 TLR4 GLUL TRADD TRAF2 SQSTM1 CHMP2B CHMP6 FTH1 SLC25A31 PLA2G4D PYGB TNFRSF10B CAMK2A MACROH2A2 CHMP3 TICAM2 H2AB3 DNM1L MAPK10 IFNA10 RIPK1 MAPK9 TNFSF10 H2AC7 H2AZ2 H2AC25 TLR3 IFNA1 SPATA2 SLC25A6 NLRP3 H2AX TRPM7 PYCARD HMGB1 H2AC17 H2AC4 CHMP1B PPIA VPS4B BIRC2 JMJD7-PLA2G4B STAT1 IFNA8 CAMK2G STAT3 IFNGR2 XIAP TNFRSF10A PLA2G4C H2AB1 RNF31 MACROH2A1 H2AC15 IFNA16 CHMP4B CHMP1A CYLD CHMP2A IFNB1 H2AC8 CHMP7 FAF1 BIRC3 TICAM1 IFNGR1 ZBP1 VPS4A BAX IFNA13 PPID HSP90AB1 CAPN2 FAS CHMP4A H2AC12 SPATA2L IL1A STAT5A CAMK2D SHARPIN CASP1 GLUD2 H2AC16 IL33 RBCK1 RNF103-CHMP3 FTL IFNA21 EIF2AK2 PLA2G4E CYBB H2AC13 TRAF5 PARP1 STAT6 STAT2 PLA2G4F JAK2 VDAC1 MAPK8 SLC25A4 JAK1 H2AC18 H2AC19 FADD CHMP4C CAMK2B JAK3 IFNA6 STAT4 CAPN1 ALOX15 BCL2 FASLG H2AJ PGAM5 IRF9 CASP8 CFLAR PYGL VDAC2 PYGM PLA2G4B H2AC6 H2AC1 H2AC20 TNFAIP3 H2AC11 STAT5B MLKL IFNA14 VDAC3 H2AB2 IFNAR2 PLA2G4A TNFRSF1A IFNAR1 IL1B GLUD1 IFNA7 IFNA4 HSP90AA1 IFNG SLC25A5 CHMP5 TNF BID USP21 IFNA2 TYK2 H2AC21 AIFM1 H2AZ1 SMPD1 IFNA17 IFNA5
